Paper: PMC6105364
Gene lists read by software from the paper's tables and supplementary files (Rummagene). Names were converted to human gene symbols, whatever the organism studied; row order is not kept.

Column: v1.xml-Table_1-Unnamed_3
Genes (6): BDNF, CDKAL1, FAIM2, MAP2, NEGR1, RAD51B
